Gene lists read by software from the paper's tables and supplementary files (Rummagene). Names were converted to human gene symbols, whatever the organism studied; row order is not kept.

Genes (51): CDC7, CDT1, RPA3, FN1, DBF4, LAMA4, LAMA1, COL4A1, LAMC1, PLAT, MCM7, CDK2, IGF2, ITGA5, PRIM1, IGFBP4, MMP1, MCM2, SERPINE1, COL3A1, SPARC, PLAU, CBX5, COL4A5, MCM4, ORC4, MMP3, VCAN, COL1A1, GMNN, COL4A4, COL4A2, MCM3, CDC45, MCM6, ITGB1, CDC6, SDC2, E2F1, MCM5, MMP16, ORC1, DBF4B, IGF1, ORC2, TIMP3, MMP10, MCM10, TFDP1, LAMB1, COL1A2
Column: v1.xml-Table_II-Ontology_1_Cell_cycle_Start_of_DNA_Replication_in_Early_S_Phase_Nodes_24_30

Genes (21): LAMA4, COL1A1, MMP16, PLK1, CDC20, CCNA2, PLAT, EZR, FBXO5, BUB1B, ITGB1, COL4A5, CCNB2, MMP9, MAD2L1, CDC6, CCNB1, CDK1, BUB1, PLAUR, CDCA3
Column: v1.xml-Table_III-Ontology_1_Cell_Cycle_Role_of_APC_in_Cell_Cycle_Regulation_Nodes_12_32

Paper: PMC4346227
